Paper: PMC11413317
Gene lists read by software from the paper's tables and supplementary files (Rummagene). Names were converted to human gene symbols, whatever the organism studied; row order is not kept.

Column: 41598_2024_Article_71681.nxml-Table_2-Smartphone
Genes (6): BAG6 C6orf47 CLIC1 GPANK1 MSH5 PRB3
